Paper: PMC6401094 (part 1 of 3)
Source: Rummagene, which extracts columns of genes from supplementary tables. Genes are given as human symbols even where the study used another organism, and not in the table's order.

Column: 41467_2019_9024_MOESM4_ESM.xlsx-Supplementary_Data_1c-Gene_names; 41467_2019_9024_MOESM6_ESM.xlsx-Fig_5a-Unnamed_6; 41467_2019_9024_MOESM6_ESM.xlsx-Fig_5b-Unnamed_5
Caption: using partial chemical acetylation and serial dilution SILAC (SD-SILAC) to ensure quantification accuracy8 (Fig. **1a**)  Supplementary Data 1
Genes (2327): MAN2A1 TBC1D13 NUP85 ABCF1 SLFN11 OCIAD1 USP36 HK1 TPM3 SDHA GSS WDR48 CCDC47 GLUD1 KDM3B EIF3L ESD RPS14 MDC1 GEMIN5 ACAT2 AHSA1 VAT1 EXOC8 SCCPDH UBE2T THNSL1 MRPS10 KHDRBS3 BUD31 ADRM1 ZMYM4 HSPA4L TMED10 CETN2 GTF2F2 EPHA2 SERPINB1 SARNP PSPH KHDRBS1 PKM MRPS35 SLC25A13 SAMD9 OARD1 MGST3 P4HB NFIA NAT10 NDUFS5 AFG3L2 ACSS2 LIG3 MYOF ANAPC10 ROCK1 ZMAT2 RANGAP1 GSTK1 PTER LSM5 COPB1 ACAT1 TM9SF4 SRRM1 MCU CUL2 CARM1 HNRNPA2B1 GTF2F1 NKRF GLOD4 SSB CHERP XAB2 AKAP8L PBK SENP1 DIMT1 EIF3J RBM25 ACSF2 OXCT1 RPL6 ARID4B BAG2 NFYC SPCS2 HMGN3 TRIM25 NADK2 PODXL ATP6V1C1 COMMD6 RPN2 SH3BP4 ARHGDIA MRS2 PPIB RANBP10 HSP90B1 SLC4A1AP STOML2 MYBBP1A NONO H2BC18 ACO1 PKN1 COASY PSMD3 HSPA2 DIS3 POLB LRPPRC ADARB1 BMS1 PTRHD1 PDS5B GATD3 GNAI3 PARVA OGA ACOT7 H1-10 SDHB PYCR1 PSMG3 LMO7 SMU1 CDA GNE CWF19L2 PSME3IP1 DAAM1 HAGH ATRX POT1 RPS3 ANKFY1 GSTO1 COX17 REXO4 ITGA6 PUS1 RPAP3 SPTLC1 HDGFL2 KRT18 RPL7 ITPR2 HIBCH TSNAX RRP1B VPS4A BTF3 ZNF326 SEC63 RPL32 SF3A2 BTAF1 MRPL36 PPP6R3 EIF2D HYOU1 XRCC5 PIN4 FLNA GART RAE1 PRKDC FASTKD4 RPL38 SMYD5 LRRC8E SSBP1 API5 PSMA7 FHL1 STAT6 FSAF1 GGCT RAB3GAP2 FKBP8 CLIP1 SMARCA1 NCAPD2 RPE AIFM1 RPS20 EEFSEC SYNE2 SUMO1 ACOX1 RPS28 ASMTL DDX19A EIF4A1 UAP1 LGALS1 INTS1 GPS1 BLVRA CTR9 NCOA2 GORASP2 TUBB GFM1 VPS11 C9orf78 TRAP1 EIF2S1 PLEKHA6 CBX3 SRSF11 CYB5R3 CGN ADCY9 S100A6 ACLY MRPS18B MARCKS NRDC AP3D1 CALCOCO1 DKC1 TXNDC9 NDUFS4 GNG12 CLASRP GOT2 XPOT RCC2 HDHD5 TTC27 DYNLRB1 PCBD1 HMOX2 BAZ1B PAPOLA LSM14A PSMB4 DDB2 MOSPD2 RIF1 TARDBP PPA2 ERI3 DOCK5 CHORDC1 PUS7 COX7A2L TSG101 ASH2L PSMC5 PABPN1 ELAC2 NCOR2 HMGA1 TXNL1 PPP1R11 NCEH1 GMPS RLIG1 DDX46 ARL6IP5 TCOF1 PSMC3IP LRBA CTSD PTP4A1 TRIP13 EDC4 PRKRA RPS9 PRMT5 RNMT RACGAP1 GLMN GTPBP4 GOLGA4 PPM1G NUP93 TRAPPC8 PHAX BRK1 RPL4 RABEPK BRD4 PSMB6 PDHX POLR1B CDC23 YWHAE SSRP1 DNAJC21 PMPCB HADHB GTF2H2 TXN2 RPS18 ATP2B1 DCPH1 GPX8 CLINT1 ARIH1 HMGN5 IKBIP RAP1GDS1 PSMC2 SUPT5H SIRT1 KTN1 NIPSNAP1 EEF1B2 PRPF40A UTP20 UBA1 HNRNPA1 NVL MRPS23 LAP3 PDHB LSM6 ATP5MG TSN DLAT AAMDC SCYL1 CCT7 S100A4 TSR2 AK3 PUM2 HSCB EIF2B1 ITPR1 LMNB1 CHAMP1 RPS27A PDHA1 NHERF1 VWA8 SF1 USO1 FSCN1 UROS AHCYL1 SLC4A7 RPS15A EARS2 KIF2A CMPK1 LMAN2 DBN1 MAGEB2 KNOP1 ATP1B1 NDUFA6 EIF2A HNRNPU BANF1 CAPZA1 ACAP2 RPN1 THUMPD1 MAD1L1 FTL UBAC1 TTC33 PFDN1 UTP14A RALY EPB41 COPG2 AP1G1 UBE2V1 SF3A1 ALDH18A1 BCAP31 MAP2K4 HUWE1 EIF2B5 CINP S100A2 DNAJA2 REEP5 NPLOC4 WDR44 POLA1 CCDC86 EXOC1 TBC1D2 CD55 PRPF38B TPI1 SH3GLB1 PGAM5 IRAK4 CRYZ GRB2 GNL3 CYCS DDX27 DENND4C VPS4B UQCRB EIF3I STAT3 VTA1 SFN PHF5A RBM27 EPRS1 ACSL1 EPB41L1 GPD2 PSMC1 ETHE1 MRPL12 SNRPD3 DLST ACAA1 HSP90AB1 IARS1 GYS1 PNP DYNC1LI1 NUDCD2 ILKAP BIN1 PGM3 COMMD10 CTPS1 EIF4G3 ADSL TFRC PLRG1 ZW10 IQGAP1 SET ARPC1B PIR PPP2R1A ING1 RPL12 ELOC RTCB HNRNPH2 G6PD PHC3 GLG1 UQCRC2 TXNDC17 BRD1 RPL30 FLNB VTI1B CARS1 SRPRB LSM2 PLPBP CASP3 HCCS COXFA4 ZNF512 GPC1 DNAJC2 CPNE1 MOV10 ITPR3 FTH1 CCDC6 ABCF3 IGF1R FKBP3 MRPL39 TUBB6 SFPQ PTBP3 OPA3 SH3GL2 CELF2 AKAP1 ZC3H4 PFKM MCUB CTSH DDX56 ME1 LDHA LPP COPA CCT8 FMNL1 DIAPH1 MAPKAPK3 MRRF MYL6 WDR26 ATIC ESYT1 COPG1 CTCFL CRNKL1 ATAD3B NMT1 SEC24A GOLGA7 PLCB3 USP16 SMC2 PLEC ADAR NUP50 PSMB1 S100A16 RSL24D1 SUN1 CACYBP ALDH1L2 EEA1 PSMB3 MIA2 TM9SF2 TMEM65 SRPRA DCTN2 UBA3 MAGED2 ZC3HAV1 TOMM40 RPL10A CLIC4 EPCAM DARS1 TIPIN RPL7A ATP5F1B SART3 PSMG1 PSMA4 BCAS2 MFN1 PFDN5 TIGAR COTL1 MCM3 RPL31 PSAP GOLIM4 RO60 RBP7 GEMIN4 SERPINB6 TLN1 RTF1 GDA ALCAM GNG11 SRP72 ECI1 GLE1 COIL AIF1L MTPAP CALR AFF4 TTN FASTKD1 SEPHS2 MCTS1 MARCKSL1 CCDC51 HCFC1 PARK7 QNG1 THOP1 EIF4H TPD52L1 PSMD6 GGH EIF4G2 PTMA RPS12 PHIP HNRNPD PSMB5 TMEM165 ZFC3H1 UBE2D2 MATR3 PRMT1 RTRAF COPS5 ATG7 SH3KBP1 RNF114 SQOR USP34 CCT4 CHMP4B GPATCH8 ACADVL NUTF2 ALDH5A1 IPO7 HMGN1 NSFL1C AKAP9 FAS DIAPH3 LYAR PEX3 TIMM9 EHHADH SHMT1 HNRNPR FDXR PPA1 MAP4 MPST DCPS ETS2 HDHD2 PLS3 POLR3H ISOC1 PIP4K2C ZYX TMA7 MCM7 GSPT1 DDAH2 GNPNAT1 AGTPBP1 H2BC5 MDH1 FUBP1 ITPA YWHAG EIF3B UBE2V2 NDUFS1 FKBP4 RPL23A COG6 NAPG HAUS3 FMR1NB MAP7 TMEM43 PDCD6IP CPSF6 NACC1 RAPH1 AP2M1 TUFM PFKL NCBP1 SLC12A7 GDAP2 RNASEL ARL8B ATP6V1H CASK KARS1 RBM26 CPSF4 RSL1D1 H2BC13 OMA1 KIF4A ARRB1 ETFB TACO1 ATP5F1C MRPL20 ADA HLA-A PSMD10 PSMA5 CPS1 LASP1 CENPF ALDH1B1 MRE11 FAR1 NSF CARMIL1 ALDOC XPO1 PDCD5 SMC6 PYGB MDH2 RECQL RTN4IP1 CAND1 PGP SRSF3 AGL TAOK1 GALNT2 PPP5C SRSF9 TCERG1 POP1 ATG5 UFL1 ARPC5L ALDOA POLR2A FDPS BOP1 PPHLN1 BLMH ZCCHC8 MAP2K1 GTF2E2 POLA2 USP14 H1-0 ALDH4A1 MRPL38 PRXL2A CNNM3 PKP3 RPL13 IDH3A CENPV DHX16 STXBP2 KIF2C ZNF622 NMI GUK1 MTDH CLTB CKS1B RELA KPNB1 H2BC14 CDC73 DAB2 IGF2BP2 RRP1 TPD52 NOP2 SMAP1 LGMN RPS4X RPS11 IDI1 HNRNPL SEC24B RPL27A VIPAS39 DNPEP CKAP5 MTO1 PPP2R5E DAP3 UBE2I EIF3G COA7 SMARCB1 CCT5 RPS27L TMPO SUZ12 LRRFIP2 EIF2S2 COA6 THOC2 MRPL19 TACC2 RBM39 RPS13 CARS2 UBLCP1 UBE2M PRPSAP1 DPM1 HEXB UPF1 AKAP12 SORBS3 FBL KRI1 H1-5 AHCY RPL14 AIMP1 PGD VPS28 LBR PPIL1 PRPF19 MRPS2 TECR EIF5B UBE2E2 ANKRD54 MPHOSPH10 ATP13A1 EEF1A2 NDUFV2 MRPL50 RPL34 PCID2 MRPS21 NNMT AGO3 RAB14 ELMO2 ESYT2 ILF2 MRPL37 MRPS9 VPS29 WDR4 LCMT1 PDLIM7 TATDN1 RHOG COMMD4 TXNRD2 YTHDC2 GCSH RFC5 MAD2L1 CDKN2AIP PNPT1 CDC123 PGAM1 NUMA1 SERPINH1 CPNE3 EMP2 ITGA1 GCLM UROD HARS2 G3BP1 CELF1 ANAPC2 ACSS1 NIBAN1 PPIF AKAP17A CISD2 CDK5RAP3 COX6B1 MRGBP DHX9 TTC4 TCP1 DNAJA3 ACADM GSTM3 CNPY3 DEK RPL8 NUP98 PLCD3 HDAC1 ELOVL1 NANS PRPF8 ERH SLC25A3 PSPC1 PPP2R5D TRRAP ODR4 DECR2 RACK1 MTHFS DDX52 TOP1 SUCLG1 SRPK2 GLS FAHD1 AGPAT5 PSMC6 AHNAK HMBS RPS29 ATP1A1 EMG1 ZNF318 PWP2 CLGN EIF2AK2 CANX HNRNPH3 RPS23 PSMD12 RPL15 PDS5A EIF3K HNRNPK CPT1A RPL10 FIS1 TMSB10 RNF113A XRCC6 ETFA GTF3C3 CENPN ATAD1 TRIP11 ACTR8 RDX PDXK DSTN NHLRC2 LTA4H FAU PPIL4 PPP1R10 HNRNPA3 ANAPC1 ERCC6L GDAP1 ALDH7A1 SIN3B TLE5 RNF40 CHMP1B TXNDC5 TXLNA CTH RNF20 ANKRD17 DDX54 THRAP3 CSTB MSH6 UGDH PMPCA SIN3A GRHPR HERC4 DNAJC8 LYRM7 AATF CSTF2 SEC22B HNRNPAB MRPL53 CBS C1QBP MCM4 DSG2 SYNCRIP SAP30 DUSP12 NPC2 VPS53 MTHFD2 SWAP70 SON MRPL9 MRPS27 DAP NASP RPRD1B CIAO1 RPS5 PRKRIP1 RPP25 SUCLA2 PDXDC1 IMP4 LANCL1 NES SND1 PNPLA6 NOC2L RAD21 FEN1 NDUFV1 NUP205 PPL SNRNP70 HBS1L NTMT1 NIP7 ZC3HAV1L PSAT1 CDC42 SRSF10 NCOA7 KPNA6 CHP1 NPM1 PRPF6 HSPBP1 CAB39 ASS1 PSME4 ANXA1 POLR2B ISCA1 TIMM8A CHMP2B FTSJ3 RIMOC1 GNL2 BPHL RAB1A PABPC1 AFDN WASHC5 CGAS RPL9 CEBPZ ZC3H11A HINT1 ACAD9 SMARCA4 LIMA1 SNRPA1 GIGYF2 AGAP3 AK2 IPO5 FLII NFKB2 FARSB HMGB3 COPS6 WBP11 CAPN2 RAN RCC1 SCYL2 ENSA RPL24 CTNNBL1 PHB1 ANXA2 PDCD11 FLNC ATP11A LMAN1 PES1 VDAC1 PVALB DENR CLIC1 HDLBP UNC45A ATP5F1D HMGCL SNRPG CTSZ PNPO NLN MYCBP CLTA DNTTIP2 PARN RPL23 ALDH6A1 HDGF SF3A3 YWHAB PDIA6 ECHS1 PRPSAP2 NUP210 HMGCS1 ACSL4 MED11 PTRH2 GCC2 MIF LAS1L SF3B2 RAB13 TPX2 PRDX2 MED17 PICALM ZPR1 MRPL15 VARS1 WDR35 THYN1 PHF6 PTDSS1 WDR82 NAA10 MTREX PSME1 PPP1R8 BIN3 RAD50 TRIM33 SMARCE1 GAK UBE2R2 CCNT1 SRP54 CLASP2 NUP155 PLAA XRN2 TMEM214 EPS15L1 SRSF1 NDUFB3 PSMA6 ACAD11 RRS1 PTGES3 HACD3 RAI14 VPS35 PA2G4 HGS RPL37 RPS3A ZC3H13 ILK SF3B3 CSE1L VASP PAF1 HMGB1 PDIA3 CLTC CMAS MTAP PIK3C3 METTL5 RPL35 SRP68 EGFR PSMA3 LRRC47 HSPA4 MSN PSMC3 THEM4 KIF21A PRP4K ELOA NDUFA9 MYCBPAP PFDN6 DNM1L HEBP1 ZC2HC1A UBE2Z IDH3B FLYWCH2 AP2B1 NOL8 DDB1 MYH7B PPAT RAB3GAP1 ATXN2L ACACA RRBP1 SLC38A1 HSPH1 DYNC1I2 CSDE1 ATP7A OSBP PNPLA8 IL18 GGPS1 IGF2R H2BC12L HLTF CHMP4A LYSMD2 KDM1A SOD1 RPL21 WDR5 ABCD1 PSIP1 SLC25A24 RPF2 GLUL DCK EIF3A GFPT1 ERGIC1 STXBP3 TTC1 AHCYL2 CBR1 AGPS GPI RPRD1A TRAPPC13 YME1L1 FLOT2 IDE RPL13A TIPRL IMPDH2 COPS4 MBNL1 RPS27 WWC1 RARS2 SNRNP200 DBNL DNAJB12 BCL9 RSU1 SETD3 PPIA LLPH PLIN3 C19orf53 EBNA1BP2 ATP1B3 BCAR3 GBF1 CMTR1 DUSP3 ERLIN1 GCDH MRPL45 PGM2 RRP12 PUF60 EIF4A3 H4C1 PRRC2A ANXA7 RDH10 RANBP2 TOMM34 EEIG2 SLC16A3 PTPN2 SAE1 NSUN2 GNPDA1 PRKCA B4GALT1 DYNC1LI2 UQCRC1 ARCN1 CCT2 OSTC RP2 GLRX3 CLPX NSDHL SRSF6 ACTN4 PREB DCUN1D1 NOC3L PKP2 PCMT1 NSA2 CFL1 PNN PACSIN2 TIMM44 DYNC1H1 CTNNA1 COX5B RPL11 STIP1 RARS1 CUL4B YWHAZ PLXNB2 SAAL1 BCLAF1 STX4 OGDH TSFM UTP4 PSMD7 SGPL1 EFHD2 RRP8 CAP1 ALPP MTHFD1L WDR36 SMAD2 TES HK2 NUP62 SLC27A2 ANXA4 TTF2 SH3PXD2B LMNA SCARB2 TRIM29 EPPK1 TSLIG3B CLPB ATP2B4 PCNA ACTR2 MLKL LRPAP1 IMMT PCYOX1 NDUFS2 GAPVD1 MAP7D2 GCN1 NAP1L4 ISG15 TRIR SF3B1 MYO1C DDX21 SMARCC1 ADI1 GTF3C4 ADAM17 SNRPB AP5Z1 DCUN1D5 TPD52L2 RNGTT NDUFS6 CCDC22 SRP9 ANXA3 HSD17B10 FASN UBE2E1 DMAP1 TPP2 VIM CCNH BAG1 S100A13 SREK1 HDAC2 LIN7C ADH5 FKBP5 TOP2B MYH10 FBXO2 UGP2 DHRS7 RFC1 LRRC8D CPSF3 TEX10 EIF3E RBM17 SMC1A RUVBL1 MTMR6 CHMP5 DCXR GTF2I DDX18 SDHAF2 TFAM NELFA YWHAQ COPS2 LETM1 USP48 CCNB1 TRMT10C PSMD4 ARPC5 ABRAXAS1 SNRPB2 MVP ERI1 SEC23IP ANP32E RNF213 BZW2 IDH1 LSM12 PEX11B RRAS SKIC3 EIF2S3 KAT8 EIF2B3 RPL18A NUDT12 TOE1 ZC3H15 HNRNPH1 WDR91 SMG9 NUDT21 SLC25A1 SCFD1 MTRR NOP10 CCDC124 ATPAF1 PLEKHA2 GALK2 ATP6V1B2 CNDP2 RFC3 AHCTF1 ZMPSTE24 RPL18 RPL28 LARS1 PTGR1 CALU RAD23B YY1 SPR PAFAH1B1 LARP7 KPNA2 SPECC1 GOPC TMOD3 SLC1A5 CTDP1 RPA1 HIBADH ZNF207 ANXA5 USP39 PHPT1 NUP214 LRRFIP1 HNRNPA0 NHEJ1 NEMF HSPE1 SMOC1 DDX39B HOOK1 POLD1 EMC6 RWDD1 DNAJB4 CAPNS1 USP47 NOP53 EPHX1 XPO5 NDRG1 GRPEL1 DNAJC7 CUL5 NPEPPS MRPS22 HNRNPUL1 PTPN11 TLE3 IL7R CAT NDUFV3 SEPHS1 PCBD2 IDH2 CDC16 CAPZA2 RPL36 HSDL2 HSPA9 FIBP UBQLN1 EIF3H RTF2 UBAP2 METTL1 EXOC2 CSTF1 CHD4 GLB1 HNRNPDL PREPL GMPPA LONP1 GAR1 TSLIG2 TOMM70 MCM6 PGM2L1 IGF2BP3 HADHA SRI RPL5 ATP5PO PAK2 ZC3HC1 NARS2 PITPNB PPP2R2D RPS19 IKBKG THOC1 RPS24 MRPL35 DDX39A TALDO1 PC AK4 CS ERCC3 NAXE AKR1D1 GOLGA2 EZR HNRNPF TSR1 MSLN RNH1 FLOT1 MRTO4 SDHAF4 ZRANB2 SNRPD2 PM20D2 RPA2 CCDC127 PPP2CA CHLSN CAV1 STAU2 OLA1 CPNE2 PSMB2 TBC1D24 CDC37 DDX24 EDF1 BRIX1 DNAJC11 RUVBL2 TPM4 COPZ1 EPB41L2 PHB2 PIP5K1A NGDN OTUB1 RRM1 ERGIC3 PRKCSH LGALS3 DHTKD1 ATP6V1D TXNDC8 FMR1 PPP6C PSMA2 GGCX UQCC2 TFB2M ATP5PD FHL2 NDUFAF2 TAGLN2 CDC40 DUT CNP SAMHD1 SEC13 H1-4 SNRPD1 COPB2 SNRPC MTHFD1 ARPC4 LACTB2 GRIPAP1 EIF3M SMC4 TARS1 S100A11 P4HA1 MTA2 MED14 NAE1 GINS1 NACA VDAC3 SNX2 LSM4 EXOSC9 UBXN1 TPR CENPU CYP20A1 MCCC2 M6PR TBC1D5 SLC7A5 UBR4 ATP5F1E CCAR2 DDX1 KYAT3 ARHGEF1 MRPL58 ZC3H7A DHX36 SHTN1 CHCHD3 CCAR1 NAMPT AK1 SGTA ALDH2 PRPF4 OAS3 ITGB1 XPNPEP1 ZFAND1 SNCA RNPS1 PRMT7 SCP2 UBA2 LARP1 BDH2 NUP107 UBR7 EIF3F CAPG GLO1 RBM34 MRPS5 FARS2 RPS16 PPID FAM50A ORC3 TSLIG3A HMGN4 SLC25A6 UBFD1 SPTY2D1 ISYNA1 RPS6 RGS10 DDX5 UPF2 RDH11 SLC25A29 EIF1B ABHD14B PANK4 NIT2 SACM1L MYO1A DUS3L PGK1 PSTPIP2 HEATR5A SASS6 TST CFDP1 ARPC3 VAPA CLUH ATP5F1A GDI2 DBR1 ACAA2 MRPL22 DDX6 WDHD1 NOP14 MACROH2A1 OPA1 PTBP1 COQ9 TRIP12 RHOB BASP1 CDK9 PREP PRKCI YARS1 ZC3H14 H1-2 NME3 CPOX POGZ MED6 NQO2 SYMPK SNW1 SLTM DDX17 CLPP CAVIN1 ERC1 MCAM CCT6A PYM1 RPS25 NOL9 GLTP CPT2 SMCHD1 MTIF2 RPL29 WASL C17orf75 IMPACT ARFGAP1 NUP58 EIF3D SNRNP40 EXOSC2 SART1 PAFAH1B2 MCM2 GLDC SNX5 NDUFA7 HLF PYGL RAC3 TRIP10 ACTR3 STAT1 TRIM28 AGA CISD3 DNAH5 CCDC93 DNAJC5 ADNP ANAPC7 HEXIM1 VPS26A TWF2 MYO1B TMSB4X PDIA4 DDX10 CCPG1 SMC5 RPL35A ERP29 SMC3 SORD MYO9B S100A10 PTGES2 PURA SEC31A GINS4 ARHGAP18 ABCE1 RPL27 CAPRIN1 FARSA VIRMA HTATIP2 HMGB2 UBE2N BAZ1A CYB5B AGO2 CDK7 GFUS MRPL30 SH3GL1 HTATSF1 NUF2 SNU13 DDX3X CMBL DBI NQO1 NUCKS1 ETF1 BCL10 RTN4 MANF MYO6 TBP RBM4 SUPT16H IWS1 LTN1 PSMD14 RAD23A MYO1E ECI2 SF3B6 CHMP2A HAT1 GCA MECP2 SELENBP1 CORO1C METAP2 MRPL1 PAPSS1 DNAJC3 PUM3 IST1 PPP1R21 USP5 SMARCA2 CKAP4 CUL4A FABP5 IFRD1 NDUFC2 SMAD4 ITGA3 CNOT1 HSPA8 ALYREF RPS7 TERF2IP S100P EIF2AK4 EXOC3 RABGGTB UPP1 STK26 IARS2 ABHD10 MIMS1 OXA1L RBM28 WDR11 VCP NUDT9 KIN MCAT DNAJB11 SUPV3L1 EEF2 USP10 INTS4 GMFB PITRM1 TCEA1 PPP2R5C MYDGF PSMD13 RPSA ATG3 MKI67 TKT CDC27 GOT1 NAA50 CPM LDHB KYNU EIF4B RAB11B FASTKD5 NAA25 PPP4R3A EIPR1 SBDS RCL1 ATP2A2 TP53I3 NCBP2 TDRD7 MMGT1 CKB SERPINB5 RBM15 SH2D4A RAB8A COG3 TAX1BP1 GPATCH4 COX4I1 RPL3 YTHDC1 NIPSNAP3A HADH PI4KA CFAP298 DYNLL1 COX5A SOD2 CBR4 BCKDK ITPKA PEX19 NOP58 PHGDH CAST WAPL HACL1 ITGB4 GSR PCNP CTTN PRKAR2A METTL3 EWSR1 CBFB TBCA POGLUT2 CDK2 RAB21 ANXA6 ENO1 TMEM63B HSPD1 SCRIB BAG4 RANBP3 GAPDH NHP2 PPIP5K2 ATOX1 HNRNPC HSD17B4 TOP2A EXOSC8 TRNT1 ATP5MK PSME2 MSH2 NDUFA2 GABPB2 TRMT6 SMTNL1 NELFB RNPEP AFG2A VCL ALDH1A3 TARBP2 CD9 ACO2 NT5C2 CD2AP STMN1 GTF2E1 AP1B1 ATP5PF BOLA3 HKDC1 NDUFA10 PSME3 EML4 IPO8 HSPA14 RPL37A ASCC3 MAP2K2 H2BC3 GANAB PFKFB2 ARPP19 NDUFA12 ATG16L1 WDR13 TOMM5 RHOC TRA2A UBA52 RANBP1 PLCG1 UHRF1 ATP6V1A TARS2 PSMC4 PNISR NUP88 SDF2L1 UBTF EIF1 HMGN2 NUCLEOLIN LIMCH1 STRAP WDR3 RAB12 NSUN5 PGRMC1 UBE2G2 ATP6V0D1 RHOA CASP7 PSMD11 NOL6 CYB5R1 TXLNG FH STAMBP SDAD1 NIPSNAP2 KNTC1 NT5DC1 NIBAN2 KLC1 CLPTM1 ADK TPM2 GBE1 RPL22 VAPB CHMP1A MRPS11 B2M EEF1G ACP1 DLD LSM7 PSMD1 ATL3 WDR1 CRYBA1 SREK1IP1 SRSF5 DHX15 PITPNA CSNK2A2 PRDX3 GCLC SSU72 MRPL28 PHC2 NDUFA8 RFC2 MRPS7 WARS1 WDR33 PHKA1 RPS2 SPTBN1 UBE4B DTYMK UMPS MMAB PGLS PSMA1 BLVRB FUS DSP BAIAP2L1 PCBP1 MPRIP ROCK2 CYB5A CEP44 ACIN1 CUL1 L2HGDH DPP3 SAFB SHMT2 LMBRD2 ECHDC1 RPS6KA1 KHSRP NOP56 PFKP DNPH1 PMM2 PTK7 DPYSL2 TXNRD1 ENAH PRKACA HEATR3 AAR2 ACOT13 CALD1 RBBP7 RPS19BP1 SNX1 LUZP1 MTX2 SH3BGRL IFIT5 MFAP1 PRDX1 CCDC50 SUB1 SLC25A5 DNAJB1 AARS1 TJP1 ATP5IF1 LNPEP USP7 NOL7 RPL7L1 PAICS RTN3 SLK ACSL3 NEXN TPM1 PRKAR1A RNASEH2B GABPA NCKAP1 EMC1 JARID2 ALDH9A1 DDX23 MTMR12 HOOK3 RFC4 IGBP1 BROX CSTF3 NOLC1 TASOR KPNA1 SYAP1 CHTOP ECH1 EXOC5 MRPL41 ARL3 RPS15 RPA3 HSPB1 H2BC26 INTS7 NUDC LRRC8A AKAP8 CDC5L BZW1 TCEAL1 GMDS NOP16 CTDSPL2 MAPRE1 VBP1 AGK ANXA11 PTMS IGF2BP1 FECH VAV2 LMNB2 PRDX6 ARHGEF2 CARHSP1 TRIAP1 CRABP2 PPP1R7 FAM3C NIPBL PGRMC2 ARHGAP1 IK HEATR1 ELOF1 MORF4L1 KPNA4 TNPO2 VDAC2 CNN2 CSRP1 ASXL1 PIK3R4 TPT1 NR3C1 ATF4 SNRPA ASNS FAM120A LZIC AUH NDUFA5 SRFBP1 ILF3 ISCU SNX6 PML WDR70 GTF2H1 AIDA RCN1 RSF1 RRP9 CCNL1 EIF2B2 NARS1 RPP38 DNMT1 LUC7L3 PSMB10 PRRC2C H1-1 PRDX4 UBE2K TFIP11 TMTC3 EIF4G1 ZNF740 ELAVL1 TOR1AIP1 ERAL1 SMPD3 EIF5 CHRAC1 MYH9 TBCB HSP90AA1 YIF1A CKMT1A NNT NDUFS3 RPLP0 RBMX THOC5 MKNK1 MRPS15 RPS6KA3 HPF1 SLC30A9 FERMT2 RBM22 BUB3 AIMP2 UFC1 MAT2A NAA15 YWHAH PSMD2 OAT EEF1D SAR1A CCT3 DECR1 NUDT5 POLDIP3 SRP14 PARP1 APEX1 COLGALT1 GNPAT RPL19 QKI PPME1 DNAJA1 DRAP1 SNX18 CAD SUPT6H SRRT NAP1L1 MIA3 MRPL46 INTS12 HP1BP3 HSPA5 NUP37 SLC3A2 TAX1BP3 POR PRDX5 ELOB HNRNPM DPH5 CDK5 CAPZB GPD1L LRRC59 ATXN10 SMARCA5 POLR1A ARHGAP45 POLR2H CFAP251 MAPK14 PSMD5 NBN TUBA4A DNAJC17 ZC3H18 PGM1 SERBP1 DFFB SURF6 LRWD1 DHX57 RPS8 HARS1 STX17 MCM5 PDAP1 MNAT1 CREBBP ABCF2 RBM14 PFN1 ATP5PB DPY30 DCAF13 KIF5B PECR DAZAP1 NEK9 SPTAN1 KRR1 ARPC2 SNX27 PIK3C2A

Column: 41467_2019_9024_MOESM6_ESM.xlsx-Fig_2a-Unnamed_2; 41467_2019_9024_MOESM6_ESM.xlsx-Fig_2b-Unnamed_8
Caption: the PRIDE40 partner repository with the dataset identifier PXD009994. The source data underlying Figs. **1a**  Source Data
Genes (2240): ETF1 PPHLN1 SMC6 ANXA3 CHRAC1 MCU ZMPSTE24 HDGFL2 RRP1B HDLBP OXA1L NUDCD2 PSMC5 CCDC86 PPIP5K2 HEXB NASP NCAPD2 GPATCH8 GCLM RPS27L MRPS7 EPB41L1 MRPL53 NUCLEOLIN HEATR1 PSMC2 FAU SMU1 PSMB4 BCLAF1 MCTS1 KRI1 CDK5 FKBP5 SHMT1 FBXO2 COPZ1 NSA2 SRP14 NOL9 NDUFS5 PHPT1 GLTP TACO1 SCYL1 VDAC3 AGK LMNA CLUH OMA1 DCPH1 RPP25 ACADVL EIF3L SRSF11 MTMR6 CLASP2 HNRNPDL CYB5A RNMT BZW2 PGRMC2 ADAR HDGF MAGED2 NCOA7 DAP3 DNAJA1 ITGA1 ITGA3 ATXN2L UGDH ABCF2 RPS20 PRXL2A RSF1 THOP1 CBX3 OAS3 MYBBP1A ETS2 PCBD2 FIS1 PFKP ANAPC7 NDUFV1 SNU13 GFM1 RO60 INTS1 CLTB SDHB AGO2 ESYT1 TTC4 RUVBL1 ABCF3 UQCRC1 CYB5R3 RHOC RFC2 CSNK2A2 PSMB2 PANK4 FERMT2 GEMIN5 ATP5F1A TRRAP VIM PPP2R5D MCAT USO1 AIDA ANAPC10 YWHAB NAXE TEX10 NAT10 PRKDC PITPNA RPL22 TXLNG DNAJC8 BAG4 ACSS2 SDHAF2 ATP5F1D TRAPPC13 CENPF WAPL NDUFS4 TAX1BP1 MVP POLR2B SLFN11 FSCN1 OGA NARS2 EIF3K PSMD3 GNG12 NT5C2 NEXN MYH9 RPL38 ZC3H11A XPO1 ACTR8 SMARCE1 ISYNA1 PRPF38B RTF1 ECHS1 RPL21 FAS SLC4A1AP KIN HSPA2 IKBKG POR ZC3H4 ACO2 LGMN NMT1 RPS19BP1 IQGAP1 RCN1 CCT7 CLPB VAT1 RPS2 CHCHD3 RPS24 SAAL1 MYDGF CAST USP34 PRKCA PDCD5 HTATIP2 PPP2R2D CTSZ PSAT1 SERPINB6 CLIC4 WDR3 RNPEP MRE11 ELOC API5 GALNT2 GOT2 AK2 NANS CENPN VASP DDX46 GSTO1 THYN1 ZC3HC1 MYL6 TPD52L2 ARPC5 ALDOC CAT SAP30 NUDT5 ENSA SERBP1 MRPS27 RPS19 TPT1 BTAF1 RFC4 HOOK3 EHHADH CSE1L CAPZA2 ITGA6 USP39 COPS2 GPI OARD1 AHCYL1 RPS28 GSS DNAJC21 JARID2 STIP1 TMSB10 ALDH6A1 KIF5B ELMO2 DECR1 NPM1 RPRD1B NDUFS6 HOOK1 RPL7A ITPR1 PSMD11 S100A13 NDUFS1 MAP2K1 DDX18 PSPH LRWD1 SH3KBP1 UQCRB CNNM3 ABHD10 IGF2BP1 ARHGAP45 NSUN5 IPO8 CAP1 PHKA1 USP7 EXOC8 H1-4 BOP1 HEATR5A TFAM BAZ1B HCFC1 RAE1 TTC27 NIT2 TOMM70 SNX6 ADK SRPRA ILF2 ZFC3H1 KLC1 CSRP1 UBE2V2 AP2M1 UBE2I EEIG2 FKBP8 SSRP1 ANXA5 BZW1 OGDH PTER PGM2L1 RTN3 EIF2B1 TOE1 ABCD1 ADRM1 HKDC1 PECR SERPINH1 LDHA SEC22B HACL1 CFL1 CS PAF1 HNRNPD PCNP NSUN2 NFYC TMEM63B UBE2T GRPEL1 MDC1 SMARCB1 ZC3H13 DDX21 RNF213 LLPH GLRX3 RSU1 CD55 ATP13A1 CCAR1 MYO1B PNISR RAD23A SART3 COPA RAB12 RBM14 PRDX3 GCC2 LYAR ESYT2 AIMP1 PTRHD1 SSBP1 AIMP2 FLYWCH2 RSL1D1 SRSF9 AHSA1 SEC24B COX5A MRPS35 RPS15A RPSA HINT1 ERCC3 TIMM9 NIPBL RTN4IP1 DNAJB12 GAPDH PHB2 NUP37 ELOF1 PSMD5 GNE EIF3D DYNLRB1 PNPLA8 TTC1 DNAJC17 EEF1B2 NT5DC1 ZC3H14 TJP1 RHOG WDR36 GCSH MBNL1 PSMC3IP ANXA6 CCDC6 RPA1 RPS25 ANAPC1 THOC1 NVL SLTM ISG15 ALDH2 MCCC2 PRP4K TPD52L1 CTR9 SMARCA5 YTHDC2 FLII RPS11 IRAK4 RAD21 LGALS3 GLB1 SF3B2 COX7A2L CKAP5 PCYOX1 POLR2H PARK7 RPL24 PAFAH1B1 RPL32 PSME2 SIN3A ATG5 SNRPC NPC2 MATR3 VIRMA EIF2S1 MRPL58 TIMM8A ATP2A2 DYNLL1 HCCS TRIP12 ADI1 CCDC124 SWAP70 NDUFC2 PSMB5 SNRPD3 PGLS PLAA RBM15 CLPX LUZP1 PLEC HARS2 GPATCH4 DIAPH1 HIBCH PDAP1 MRPS23 RPL18 ABRAXAS1 HSPB1 POLR1A PGD LZIC RBM17 RPL30 EEF1D NELFA PRKCSH CCT8 SUCLA2 CNOT1 KHDRBS1 KIF21A LMAN2 ECI1 DMAP1 POLB PKN1 SUZ12 ADA CHTOP SCRIB EDF1 C17orf75 PEX11B RAB3GAP1 SMAD4 MYO1E MTMR12 ELOB ABCF1 CALD1 ATP1B3 MFAP1 UBE2M NHERF1 PM20D2 EPCAM SRP9 CAPZB PRPF4 HNRNPH2 HNRNPM PTMA HUWE1 HMGB3 PYGL DCUN1D1 CCT5 UBQLN1 ARCN1 RAN DAB2 PIK3C2A PLCD3 RAB3GAP2 KNOP1 RARS1 GAR1 CHP1 RPS6 RNASEL BASP1 OTUB1 EIF3G MRPL46 NCOR2 TPM1 AFG3L2 SRSF5 CELF2 SUPT16H PLEKHA2 NGDN VAPA TCERG1 GLO1 IMPDH2 SHTN1 SH3GLB1 SLC30A9 NFIA ANP32E AP5Z1 SCARB2 GBE1 GABPB2 ERC1 XPOT MYO1C PRMT7 ACSL1 TM9SF4 LRRC8A NDUFA8 EIF3A DYNC1LI2 ADAM17 NIPSNAP3A CCDC22 GTPBP4 UBA1 GTF2H1 AKAP17A NME3 PITPNB FH MMGT1 HADHB RANBP3 VPS35 RPAP3 CARS1 BPHL EEF1A2 MCM7 ALYREF ETFB HBS1L PRKRA LSM6 CGN DNM1L IDI1 CHMP5 COTL1 TKT PYCR1 ASNS COPG1 POLR1B PSMA1 SMARCC1 VCL SEC13 PEX3 RACK1 PIP4K2C ZRANB2 XRCC6 RRP1 MARCKSL1 SBDS SLC3A2 SASS6 HSPH1 PTRH2 PRMT5 ITGB1 TRMT6 NDUFV3 TTF2 ANXA4 PNPO MTHFD1L TXNRD2 DENR TMEM214 RPS6KA3 ROCK2 PSMD6 DHX57 DDX10 P4HA1 RPL5 RTCB IWS1 PPP1R10 ZFAND1 DDX56 RPS13 POP1 LASP1 PHB1 HMGN4 MCM3 GLE1 PGM2 ACOX1 NOLC1 ATP1A1 MTREX PPP2R5C GFPT1 RPS7 ESD COIL CASP3 SPR PSMA3 MYCBP DDAH2 NNMT HSD17B4 CD2AP PLXNB2 EXOSC2 PSMD10 B2M GPD1L RRBP1 SNRPA CCDC50 ANKRD17 NUMA1 DDX3X EEF2 TBCB PRPSAP1 NAA10 DBNL NOP56 UTP20 TES ITPR2 GOT1 PIR DPP3 YWHAE WDR1 NDUFA12 TOP1 SMARCA4 TRIM29 ARPC1B VTA1 ADNP SCP2 AKAP1 NDUFA9 CARS2 UBLCP1 HSP90AA1 UBTF MORF4L1 PTP4A1 LACTB2 SARNP DSTN DNAJB4 CDK5RAP3 DDX52 ALDH9A1 EIF2AK4 RDH11 COPS5 PUM2 NACC1 MRPL37 FLOT1 USP47 PPM1G MCM2 NUDT21 USP36 EXOSC8 PMPCB CHMP2B ARHGAP1 NUP107 IGF2BP2 CTNNBL1 GALK2 FAHD1 SELENBP1 UMPS SLC25A13 TMEM43 PTBP3 UBE2E2 UBE4B TCEAL1 GGH MTHFD1 MAPRE1 CHMP4A NUP93 MAPKAPK3 SND1 RFC5 NEMF SEPHS1 CHAMP1 RPL12 RPL19 MAP2K2 EIF4B TASOR PMPCA EXOSC9 BUD31 WARS1 AFDN MOV10 REXO4 HMGCL HEATR3 POGLUT2 NTMT1 STX17 PURA NAP1L4 PA2G4 DDX5 DYNC1H1 NDUFA10 FLOT2 CDC23 HAT1 ZCCHC8 NCBP1 CASK DCPS ANKRD54 EDC4 FARSB ATG3 CGAS RCC2 VWA8 SOD1 DNAJA3 PGM3 STMN1 ZW10 TPM2 CLINT1 EIF2D MLKL HAGH COPS6 PRPF19 CPNE1 HNRNPU ADCY9 PSMC3 UTP14A GNL2 EMC6 SMG9 PTPN11 TXNDC17 CREBBP VPS26A IFRD1 PUS1 ARPC5L CYB5R1 AIFM1 AIF1L PPA2 HMGB1 HACD3 RNPS1 MTX2 SRRM1 TRIM25 NOL8 FLNC DHTKD1 STOML2 TIPIN NDRG1 DPYSL2 BRD1 PPP2R5E CBR4 MCM5 UPF2 ZPR1 PPP2CA SKIC3 ECH1 ABHD14B M6PR CKAP4 HSPBP1 HNRNPA3 PRDX4 RPS27A KARS1 CLASRP ALDH5A1 SMCHD1 FUBP1 EMC1 AAMDC SNX1 TBP MANF ERGIC1 TXNRD1 QNG1 NUP88 CPNE2 PRPSAP2 DNAJC5 MRGBP MED6 EIF4G2 MTA2 BCL10 S100A11 GLG1 NUP50 ZNF326 COMMD10 RAP1GDS1 VTI1B UPP1 DYNC1LI1 HEBP1 POLR2A CCDC127 PHF6 PTDSS1 SNX5 NUP214 KIF4A TRIM28 PHAX RPS23 TCP1 TOMM5 G3BP1 HMGN5 LIMA1 GPS1 FARS2 IGF2R LRRC59 ACO1 CEP44 TARBP2 MRPS18B PPID RPP38 WASHC5 TTC33 NDUFAF2 SYNE2 PCMT1 OXCT1 PREB PDIA6 DHX15 LAP3 TPR FKBP3 FLNA ATP5F1E NKRF PPIL4 EIF5 SETD3 ZNF318 PSMD7 FSAF1 PHIP CAB39 NQO2 ZC3HAV1 SH2D4A SNRPB2 THUMPD1 ARHGDIA DNAJC3 MRPL30 DCAF13 YARS1 RPL34 EEFSEC DSG2 CCNB1 MRPL1 PDIA4 RPL23 GEMIN4 DRAP1 BUB3 SGPL1 COA6 PSMA6 DNAJC7 LRRFIP2 NUTF2 ATG16L1 TRNT1 LYSMD2 PPL ATP5F1B MRPS22 NOC2L HSPA4 GIGYF2 PLRG1 ZC3H7A TLE3 NOL6 MRPS9 COMMD6 BAZ1A NUF2 ATL3 INTS12 RALY EIF2AK2 PIP5K1A GOLGA2 USP10 PHF5A SH3BGRL ATP6V0D1 CHMP1A FHL1 NEK9 OSTC PPP1R21 NDUFB3 KPNA2 SH3GL2 ECI2 IMMT SLC25A5 RRP12 CANX YIF1A NLN BIN3 STAMBP AATF PYM1 LARS1 PABPN1 HMGN1 THOC5 GSTM3 NES SDHAF4 EXOC1 INTS7 TMEM165 CDC42 RBM4 TRAPPC8 STX4 DIS3 SMC2 RPL28 MAP7D2 AUH TSNAX HDHD5 EIF2B2 GRIPAP1 IARS2 BAG1 NOP2 XAB2 ZC3H15 H4C1 GSR TERF2IP GDA G6PD WDR11 PSPC1 HMOX2 RNF114 AFG2A EIF3M COLGALT1 FKBP4 PTMS HDAC2 CARHSP1 COX17 ALDH1L2 S100A10 ECHDC1 SRSF6 PWP2 KIF2C FASTKD1 COX6B1 ATAD1 TXLNA PGM1 RPS8 ABCE1 CSDE1 ATP5MK SRSF3 APEX1 PDIA3 EIF3H MRTO4 EML4 RBM22 SLC25A6 COMMD4 FUS UBE2K SUPT5H PSMA5 SF1 SCFD1 PRDX6 SNX18 PDCD11 NHLRC2 RBM28 GRB2 NNT NMI SUMO1 FMR1 ZC3H18 NOP10 ZC3HAV1L WDR48 NIPSNAP2 PAPOLA CTPS1 HSPA8 RAB11B EFHD2 TBC1D2 VBP1 CLIC1 SNRPG AK4 ELAVL1 GTF2E1 CCT2 LMNB2 NUCKS1 PAFAH1B2 GLMN WBP11 S100P DECR2 NCEH1 TCOF1 UQCRC2 MSH6 GCLC TRIP13 PLPBP MRPS21 CMPK1 TXN2 SDAD1 KHDRBS3 DEK DAAM1 TFRC MRPS2 TPM4 PSMD14 H1-2 FASTKD4 EXOC2 DPM1 TOMM34 GSTK1 PSMC6 SPCS2 HDAC1 ITPA MTRR PRPF6 MAT2A PSMA2 VPS29 NAA25 WDR26 NQO1 GOLGA4 KIF2A STAT1 NAE1 ATP5F1C CDK9 CHMP4B CALR LRPAP1 METAP2 CCNL1 GUK1 MED11 ACIN1 RCL1 RANBP1 UBXN1 MRPL20 RECQL ZNF207 SAMD9 ADSL HSP90B1 ALDH1B1 CNN2 SERPINB1 YME1L1 SUPT6H GTF3C3 AGA DHX36 TACC2 LAS1L ODR4 SART1 SRP68 CIAO1 MAP2K4 CPOX EIF3E SGTA GPD2 PSMB6 DDX54 TLN1 CALCOCO1 CUL5 RPL27 RPS18 MDH2 CTH LARP7 COPB1 SNW1 RPS6KA1 EIF4A3 DUS3L MRPL19 IMP4 COXFA4 BCAS2 NRDC IDE DNTTIP2 ACAA1 LMNB1 INTS4 RLIG1 CCNT1 KYNU LIN7C TOMM40 RRP9 ISCA1 NADK2 GINS4 RPL7 ACAA2 TXNL1 LRRC47 GLDC IDH2 MSH2 RAB1A MTAP DNPEP HAUS3 IL18 SEC31A TAGLN2 LSM4 CDK2 HMGA1 MRPL28 IK PLCB3 EARS2 HDHD2 GMDS QKI EPPK1 CAPNS1 PSIP1 MPHOSPH10 H1-0 ACOT7 SLC25A3 RPL23A TIMM44 NHEJ1 DCXR SRPK2 ROCK1 RNF40 AGO3 H1-10 FAM3C EIF5B SH3GL1 NUP85 CNPY3 BANF1 NUP210 ATP6V1B2 SRP54 METTL5 RPL31 RTN4 COPG2 GTF2I RPL3 ARL3 RANGAP1 ERI1 MTDH GINS1 PPME1 SEC24A CCT3 NIPSNAP1 NAP1L1 TPI1 CCNH CPSF6 MRPL38 C1QBP ACAD11 DDB2 GRHPR RTF2 MECP2 MCUB DDX6 DDX39B ACADM ING1 FASTKD5 PSMD12 MRPL45 COG6 MRPL41 FTSJ3 GOPC TSLIG3B CPT1A ATP6V1A UBA52 PNPT1 C19orf53 WDR35 CMAS ATP6V1D LSM2 TSFM PSMC1 CPS1 ELOVL1 FBL SEPHS2 DLST RPRD1A PSMB10 RGS10 EPHA2 POLA1 METTL1 ACAP2 SMARCA2 VAPB AP1G1 MTO1 ALDH1A3 DNAJA2 GLUD1 NUDT9 RNF20 FABP5 PTGR1 PTPN2 HMBS ARIH1 NPEPPS BMS1 RUVBL2 RPL27A LETM1 MAD2L1 STXBP2 PNN GCA ITPKA PSMG1 SMAD2 FAM50A AGPAT5 NUP205 SLC38A1 RPLP0 CDKN2AIP HSPD1 ATP5PB ORC3 GNPDA1 SUCLG1 PPIL1 PDHX STAU2 SAFB DFFB TBCA SLC27A2 MRPL12 CUL1 VPS53 ACTR2 HK2 MIMS1 BTF3 DNMT1 DDB1 NAPG GAPVD1 TLE5 PBK ACSS1 CDC123 TMEM65 ENAH FMNL1 DCTN2 HSD17B10 HNRNPA0 PSME3 ARRB1 PCNA DAZAP1 TSLIG2 GCDH BCKDK SLK SMC3 ATOX1 EIF2S2 LNPEP HEXIM1 RACGAP1 TARS2 ALPP HSDL2 IGF1R AHCY UBE2E1 CSTB FIBP RAPH1 MSLN TBC1D5 TSG101 EIPR1 SNRNP70 AHCYL2 RHOB CBS EIF2A UBAC1 NOP16 CFDP1 GNAI3 MAP4 CTDSPL2 ACOT13 RABGGTB PARN CAND1 TMPO VDAC2 RPS3A SREK1IP1 ITGB4 C9orf78 PFKFB2 KHSRP SF3A3 CHERP NSF IKBIP NIBAN1 POLD1 RABEPK LSM14A COQ9 SNRNP40 UBAP2 ZNF512 CDC40 BROX BAIAP2L1 CASP7 GLUL MRRF CORO1C RPL9 PPP4R3A TMED10 SMC4 PARP1 RIMOC1 HADH PSME1 ANKFY1 RBM39 ENO1 BOLA3 CYP20A1 YWHAZ ALDH18A1 RCC1 MYO6 H1-5 CPSF4 SPTLC1 TCEA1 SRRT CFAP298 SNX27 ACSL3 VAV2 SF3B1 MED17 PGAM5 CDC27 CAVIN1 RFC1 PRPF8 NUP58 GTF3C4 ATP2B1 MED14 FARSA RPS9 UROS DNAJB1 HSPA4L AGAP3 AK1 RDX THOC2 EIF2B5 CHMP2A ATP7A BRD4 MFN1 L2HGDH OPA3 GAK DBN1 GBF1 HNRNPAB CDC16 IST1 UBFD1 RPN1 SMC1A DBI GNPNAT1 CLIP1 SPTY2D1 EGFR CPNE3 OAT ERP29 CCAR2 GCN1 DNAJC2 CWF19L2 RAI14 ALCAM DKC1 MAN2A1 NBN RNH1 AP3D1 NUP62 ARHGEF2 ERCC6L WDR82 XPNPEP1 PFDN6 MDH1 DNPH1 RPL35A CAPZA1 PGP RPS14 TIGAR SON PRKAR2A PHC2 UBE2Z TM9SF2 AKAP8 ATAD3B FDXR CLPTM1 BLMH TBC1D24 UTP4 PPIA SYMPK UBR7 P4HB SIRT1 EPRS1 DPY30 ACAT2 HNRNPA2B1 MCM4 ACP1 DCUN1D5 ELAC2 BCAP31 PIK3R4 PRMT1 PSME3IP1 PPP5C RPS29 AGPS TARDBP LUC7L3 KRT18 GOLGA7 KPNA1 SRI CAPN2 GMPS SF3B6 CMBL RPL18A SRFBP1 IARS1 PPP1R7 DUSP12 OSBP TWF2 CRYZ TSR1 RTRAF NUDC ATG7 DOCK5 BLVRB PREP SRSF1 ACSF2 CDC73 PDXDC1 PSTPIP2 NDUFA7 CCPG1 ADARB1 SH3BP4 CPT2 THRAP3 LIG3 KDM1A TRIAP1 LMBRD2 CDK7 PRKCI DAP CBR1 MRPL9 ZYX TECR HNRNPF PSMB1 TDRD7 SUN1 VIPAS39 UGP2 RAD50 RNF113A MNAT1 PPIF IFIT5 RPL8 WDR13 ETHE1 SLC4A7 PCBD1 SSB TUBA4A HIBADH RPL4 ERGIC3 CELF1 AFF4 PRDX5 SMYD5 DLD ASS1 UROD MIA3 HNRNPL PPP6C TMTC3 POGZ S100A6 UFC1 COG3 RPL36 CALU LSM12 CTNNA1 GATD3 ASH2L EIF2B3 UPF1 TSR2 NAMPT KTN1 PRRC2A RANBP10 COPB2 ERAL1 TMOD3 DBR1 TRIM33 PLCG1 WDR33 GANAB MRPS5 TNPO2 SF3A1 RPL14 MRPL39 TATDN1 CACYBP TRIP11 NOP58 PDS5A STAT3 NCOA2 UBA2 HPF1 GLS MTHFD2 PML HERC4 LRRC8E PACSIN2 KRR1 EXOC3 MCAM SEC63 THNSL1 LBR RPL6 RWDD1 GPX8 TUFM KNTC1 WDHD1 AKAP9 BIN1 SF3A2 KPNB1 FTH1 ANXA1 ANXA11 UBE2R2 BRIX1 RRM1 SLC25A24 PARVA HLTF RRS1 SUPV3L1 BLVRA ATP5PF ZMAT2 AGL UQCC2 DDX23 GABPA REEP5 KPNA4 SPTAN1 MAPK14 PLS3 CSTF1 RBM25 DTYMK ZMYM4 FDPS CUL4A IDH1 CARMIL1 MTIF2 YTHDC1 RPL15 ATP6V1C1 ATPAF1 SNX2 MYH10 PFKL CHD4 RPS12 PTK7 HADHA RARS2 PYGB IPO5 RPF2 ATIC PFKM NUP98 PSMA4 LTA4H EPHX1 POLA2 SRSF10 EWSR1 CCT4 FASN GYS1 LSM7 UBE2N RELA PHC3 PUF60 AKAP12 HARS1 RAB14 HMGCS1 PICALM GORASP2 NAA50 PPP1R11 SNRNP200 CAPRIN1 CCDC93 SYAP1 TXNDC5 S100A4 SF3B3 B4GALT1 DHRS7 AARS1 SORD TARS1 LSM5 MPRIP NARS1 NDUFS3 EPS15L1 CARM1 XPO5 NUP155 HP1BP3 MYO9B CHORDC1 PGK1 H2BC3 PSMD2 SPECC1 CENPV PUS7 TALDO1 ILF3 CBFB ANAPC2 RFC3 ACTR3 SSU72 CKB FECH SNRPD1 TRMT10C GTF2H2 HNRNPH3 PNP EIF3J CDA CEBPZ SDHA GDAP1 SIN3B DIMT1 WDR70 CCDC47 DARS1 NIBAN2 SAE1 IGF2BP3 PSMD13 AHCTF1 RPA2 ZC2HC1A IGBP1 ETFA ATF4 DHX9 PLIN3 HNRNPK MOSPD2 PPAT SYNCRIP UHRF1 ERH GMFB UBE2G2 GDAP2 CLPP RPL10A POT1 PDLIM7 SORBS3 UAP1 S100A2 LARP1 PRKACA ARPC3 ACAT1 MRPL35 STAT6 CISD3 NPLOC4 EIF1 THEM4 ATP5PO MMAB WWC1 STK26 PODXL IPO7 NUDT12 EEA1 CISD2 ARFGAP1 TIPRL WASL GTF2F1 LPP BRK1 PDHA1 SAR1A BAG2 MPST DDX17 CNDP2 SMC5 PFDN1 RAB8A NELFB VPS11 MKI67 TAOK1 PUM3 KYAT3 PCBP1 RHOA YWHAQ NDUFA6 RP2 IDH3B PC PSMB3 EEF1G ILK LMO7 ALDH4A1 CRABP2 RPA3 COPS4 VCP DUSP3 HMGN3 HGS AK3 TFIP11 RAB21 ATP1B1 SDF2L1 SACM1L PSAP CPSF3 DIAPH3 HSCB DDX1 XRCC5 EIF4H OCIAD1 NDUFS2 ATXN10 COX4I1 CHMP1B RPS5 AHNAK EMG1 TOP2B CSTF3 MSN SUB1 STRAP MRPL50 RNGTT DDX27 FTL UNC45A PFN1 MIF ASCC3 NIP7 USP14 LYRM7 CYCS HNRNPR GPC1 PKP3 PNPLA6 PAICS CENPU SMAP1 PAK2 ZNF740 PAPSS1 EXOC5 PSMG3 COA7 SOD2 PPA1 SAMHD1 PI4KA BCAR3 ISOC1 COX5B HYOU1 AP2B1 SENP1 PTBP1 METTL3 PTGES2 ACACA VARS1 SRP72 KPNA6 GGPS1 CMTR1 RPL35 TRA2A LONP1 PSMC4 MRPS10 LCMT1 TFB2M YWHAH PSMD1 SHMT2 GOLIM4 NFKB2 AAR2 GTF2F2 ANXA7 RPN2 ARPP19 RAB13 MKNK1 NSDHL RRP8 PPP6R3 LRRC8D NOP14 ARHGEF1 TOR1AIP1 ASMTL NCKAP1 LDHB LANCL1 CD9 MCM6 LRPPRC RBM34 HNRNPUL1 CETN2 HLA-A EPB41 MGST3 RANBP2 TRIR FEN1 HSPA14 SURF6 COASY CNP TSLIG3A POLDIP3 TAX1BP3 SREK1 SFPQ RPS15 PPP1R8 TXNDC9 TPX2 S100A16 CRNKL1 ARL8B PREPL CYB5B CTSH LIMCH1 NDUFA2 SLC1A5 RBBP7 GGCT HSPE1 SPTBN1 XRN2 SNRPA1 TST SQOR RBM27 DPH5 ATP5IF1 SERPINB5 PTGES3 SMOC1 PLEKHA6 FAR1 PRDX1 SLC12A7 TPD52 KDM3B RPL7L1 CUL2 LRRFIP1 GTF2E2 ACLY ALDH7A1 SCCPDH PRDX2 MAP7 RPL13 ACSL4 AGTPBP1 DLAT YWHAG DSP DHX16 HSPA5 ATP2B4 IDH3A CUL4B RPL11 ADH5 WDR44 AP1B1 CAD CDC5L PCID2 ZNF622 SLC7A5 MRPS15 PFDN5 EIF4G1 VPS28 TP53I3 FHL2 LRBA WDR5 PRPF40A ISCU BDH2 MRPS11 GART SRPRB ATRX RBM26 PDXK ARID4B ERI3 TRAP1 MRPL22 ATP6V1H EIF3I RPL29 EIF3F VPS4A NSFL1C HSPA9 RNASEH2B IMPACT USP5 USP16 PIK3C3 CLGN EIF3B PRKRIP1 NOP53 RRAS GFUS ERLIN1 SMARCA1 CDC37 PEX19 HNRNPC AKAP8L UBR4 HTATSF1 GGCX USP48 RPE H2BC18 OLA1 EIF4G3 SNRPD2 FLNB RIF1 HMGN2 PDS5B GLOD4 EIF1B ARPC2 CCT6A KAT8 PPIB CTTN ARL6IP5 PGRMC1 CINP CLTA SCYL2 DNAJC11 SLC16A3 NHP2 CSTF2 PSME4 CPM PDHB PIN4 CLTC EBNA1BP2 CTDP1 ATP5PD LMAN1 RPL37 GNL3 SLC25A1 GNPAT EZR OPA1 TBC1D13 GMPPA UBA3 MYOF NCBP2 PGAM1 PHGDH NONO MRS2 LGALS1 PKP2 DUT NDUFV2 DDX24 LTN1 SFN CHLSN NR3C1 CAPG NDUFA5 FAM120A RPS27 RSL24D1 ATP11A RAC3 MACROH2A1 ACAD9 MRPL15 TPP2 NOC3L POLR3H MTPAP TUBB6 DNAJB11 PES1 UFL1 WDR4 PRKAR1A PMM2 WDR91 TSN ITPR3 ELOA STXBP3 VDAC1 MAD1L1 HMGB2 CKS1B SEC23IP CTSD NOL7 RPS3 DCK CCDC51 RDH10
